Paper: PMC11578134
Gene lists read by software from the paper's tables and supplementary files (Rummagene). Names were converted to human gene symbols, whatever the organism studied; row order is not kept.

Column: PSP4-13-1870.nxml-TABLE_4-Drug_transporter
Genes (15): ABCC5, ABCG2, SLC15A1, SLC15A2, SLC22A4, SLC22A5, SLC23A1, SLC28A1, SLC28A3, SLC29A1, SLC29A3, SLCO1A2, SLCO2B1, SLCO3A1, SLCO4A1
